Gene lists read by software from the paper's tables and supplementary files (Rummagene). Names were converted to human gene symbols, whatever the organism studied; row order is not kept.

Genes (2181): CTNND1, EIF3I, BMP2, HNRNPU, DAAM2, TNFRSF11B, PSMD1, CANX, SPRED1, RGS2, ACSBG2, MRPS2, POLR2H, MYL6B, PTGFR, SRP9, MMP1, THOC2, EIF3D, PIGW, SEMA6B, PPP3CC, SSR2, ARPC1A, SOCS5, LFNG, VCAM1, NAGLU, WNT5A, TRAF2, EIF1, IL2RG, TH, ITGB8, C2orf15, ICAM1, PHF5A, CTNNB1, SNRNP40, PSMB6, GTF2I, NECTIN1, STAT5A, ALDH1B1, FAS, BAX, DEGS1, POLR3H, HSPD1, PSMD11, PRICKLE2, IL11, IQSEC2, PLAA, GHR, GNS, AFDN, MRPL28, F5, TFRC, LAMA2, SIPA1, TAB3, NUDT16L1, PIWIL4, BTG2, CA12, RPP40, PIGG, CNTNAP1, DYNC1I1, RELB, F3, TNXB, SRSF2, POM121C, ALDOA, RPS3, WASF1, EDEM1, NEDD4, COL12A1, TRA2A, ITCH, MBTPS2, GAA, FZD4, DARS1, CA5B, THRB, PDE1C, IGF1R, TBK1, CHST10, NKD1, PGK1, ZCCHC7, ATP6V0C, ARHGDIA, RPS6, DNAJC10, IKBKB, KCNJ2, CNTN1, MRPL36, TJAP1, PPP2R1A, STX18, ACAP3, IDUA, PHAX, ABI2, TRPV6, MDH2, LAMA4, RPN1, WNT9A, GPR156, ADRB2, EPHA3, MAOA, POP5, PLRG1, BMPR1B, SPP1, ST3GAL1, ADCY6, PLXNB1, NTF4, IDS, EIF2B3, CR2, PSMF1, SLC27A6, UBA1, VCL, ERCC8, SRSF3, CERS2, SLC6A11, MTFMT, JUNB, IL23A, MSN, FGF13, TGFB2, VPS37B, PPIE, CAMK2B, ID2, GLG1, ANAPC2, TSG101, GLUD2, TENT4A, HSPA1A, CLTCL1, STRAP, JAK2, MGAT5B, DNAJC3, ATP2A2, POMT1, IL6ST, AGA, THOC3, ITGA10, UPF2, SPIRE1, CXCL16, TAB1, PYM1, RPL31, SNAP25, TRIM37, EIF3G, PYCARD, LSM2, AMPH, SPHK2, ATP6V1F, ALOX15B, PLAUR, LAMB1, PPP2CA, BNIP1, GJA1, SEC61A1, GALNT13, SOCS6, TRAM1, OR52E2, ST3GAL5, STIM1, LSM7, SLC16A10, WBP11, LYN, TNFRSF1A, RPP30, AP3B1, CXCR1, C3AR1, NRAS, LPAR2, PRPF6, MAPK13, OSMR, PPP1R12C, MRPS9, SEMA4B, NOTCH1, ITPR2, B3GLCT, ACTG1, DCPS, WNT10B, BAK1, EFNA5, USP8, FBXO2, ANAPC5, RPL29, SNRNP27, ARPC3, PPT2, MRPL14, HRH1, PML, NLRP1, PLXNA1, C2, HKDC1, ALG3, OS9, EIF2S2, PLAAT3, UGGT2, ARNT, HLA-DPB1, SUGT1, FRAT2, UBE2Z, FUT9, SEC61G, TXK, LPAR4, TBL1X, EIF3J, PLK1, ADCY7, MARCKSL1, CDKN1B, TOB2, PSMC3, SIAH1, TXNDC5, MYLK, GLO1, ANAPC13, RUVBL1, DPM2, CTSO, TUBB4B, FN1, KL, TFDP1, HAGH, DNAJB2, TNFRSF10C, IL1RAP, GNG4, CASC3, PABPC3, SNRPC, GALNT6, YOD1, PFKFB3, HSPA4L, TCF7L1, SRSF9, PSMB1, MME, PARD3, DNAJB12, HSPA5, GABRE, TXNL4A, AGRN, FUCA1, EPS15, NOG, CUL4B, ALG5, SPCS3, CKAP4, TUBA1C, MYD88, SEMA5A, ACSS2, POP4, RAB11FIP5, PLAT, ACSL3, DYNC1LI1, CNOT7, DBI, SDC1, MRPS6, PLA2G6, HMMR, ATP1B1, GLA, THBS3, FGFR2, ATP2B1, MRPL9, MYC, GALNT4, PIP4K2C, KPNB1, TNFSF11, CREB3L2, GGA2, ALDH3A2, APP, IARS1, LRRC4B, PAK6, MMP9, SLIT3, RPS11, MBTPS1, BRAF, RPS6KA1, CLDN16, UBOX5, SLC27A1, MTREX, ADORA2B, EIF3C, B4GALT1, CD86, CCND2, RPL12, RPS24, VIPR1, OXTR, ATP6V1E2, RXRB, SPRED2, AP1S2, PPARA, ACE2, KIT, PPP2R2A, B4GALT5, PLOD3, PIGV, SEMA3F, SIL1, MAP3K7, RPN2, CAV1, NTRK2, SEMA3E, THBS2, UBE2L6, LPAR1, CLOCK, CERS4, IFNGR1, GNA12, GUCY1A2, ARHGEF7, PSMB7, RAP1A, PLA2G4A, ITPKB, TNFSF10, BCL2L1, AVPR2, TUBA1B, RAP1B, SLC12A5, FPR1, FMN2, LPCAT4, NOD2, HLA-C, KLHL9, AP4M1, IL20RA, FZD8, TWIST2, SUMF1, CTBP1, NXT1, SNF8, PUF60, EXOC3, PFKFB4, SAE1, TNC, PDCD4, FLNC, SKP2, EPHA5, LARS2, SEC11A, B4GALT4, CDH2, ORAI2, UBE2J2, SHC1, POLR3D, KCNJ12, DLG4, EPHA1, HLA-DQB1, IFIH1, ENAH, TAS2R5, PAK2, RIPK1, PLXNA2, PRLR, APC2, CHMP7, PPT1, EPRS1, GM2A, CACYBP, HBEGF, INHBC, ATG12, SLC27A2, PDCD1LG2, COL6A2, TEC, NPFFR2, TRPA1, LAPTM4A, MAPK3, RYR1, SRGAP1, ELAC2, CD70, VDAC3, RPP25, IRS1, ATP6V0D2, AP3S2, MRPS7, MRPL16, STING1, MED13L, MAP3K1, FUT3, TRPM8, GPC4, ITGA11, PPIL1, EDA, PDE5A, RAB11FIP2, RAB11FIP3, ITGA9, EPN1, NFKB2, RASGRF1, GALNT12, PSMB3, PAK1, CCL20, FRS2, SLC38A5, CNTF, IFNAR2, AZI2, MRPL13, RPL22, CLN5, ITGAE, ARFGAP2, CCND1, MRPL15, ACSS1, CTTN, DNAJB11, ERBIN, RBL1, ACVR1, CAV2, SEC31A, RBX1, C5, IL22RA1, ATP6V1H, ITGA2B, POP1, RASA1, DPM3, FGF2, CXCL11, CLDN4, AP2M1, POLR1F, IGF2, TUBA1A, MRPL19, SNU13, NFASC, PIKFYVE, CLDN9, COL5A2, MAP2K3, RPL35A, UBXN6, TANK, EEF1A2, AAAS, AQR, SLC25A5, MC1R, TRAF6, MRPS16, MGAT4A, CDC25A, EPHA2, POLR1B, ANGPT4, LIMK1, ENO2, UPF3B, B4GALT6, MRPL12, DNAJC1, MAPKAPK2, RAB11FIP4, CHPT1, THY1, TRAK2, SMO, COL5A3, CSNK2A2, THRA, TNFAIP3, PLCG1, MAPK12, B3GALT4, CXCL12, RPS6KA6, GNB2, ST3GAL6, CFL1, PORCN, ARPC2, FLT3LG, ACSL4, CSF1R, PSMB4, ST3GAL3, DNAJC6, POLR3B, MEF2C, PSMD4, LTBP1, B3GNT4, M6PR, SF3B5, FARS2, EXOSC2, SMAP2, GALNT5, ASAP1, WNT5B, PDIA4, NAPA, RPS27A, CCNB2, IL24, PRKX, IL13RA1, RAB22A, NUP210, PRPF40B, PPP3CA, SLC1A5, CTSS, MRPL24, CLDN15, HNRNPA3, FGFR1, GLUD1, CGN, SORBS1, GPAA1, AP1S1, RPL9, PRPF19, PRKACB, GNA11, ATP6V0A4, IL4R, CDC26, ITGB2, CSNK2A1, CARD6, GNB5, DDX46, PRKCQ, MRPS21, FBXO6, POFUT1, WASF2, DMBT1, RPLP2, PABPC5, SHANK1, MGAT1, ARHGAP35, GRIN3A, MYL6, CYBA, AP1S3, TLR4, ERN1, SLC1A1, TARS3, MET, PABPC4L, TNFRSF8, MAPK10, SEC24D, SSX2IP, TIMP1, ORAI3, PIGS, SF3A2, AXIN1, RAPGEF1, C1R, SELENOS, GABARAPL1, ATP6V0B, IQGAP1, NFKBIB, BET1L, ITGA5, MAP3K2, NPR1, CTSC, SMAD9, MAOB, CERS3, SMAD6, PIK3CD, SPRY1, SH3GLB2, UBE3B, MAP2K7, RFT1, UBE2C, TNNC2, ATP6V0D1, CCR7, PLA2G15, LAMA1, SLC27A5, SEMA3C, ELK1, BCL2, USE1, NTF3, PTK2, RAF1, RYR2, ASAP3, POLR1H, CFLAR, ALCAM, SEMA4C, DHX58, CRKL, BEST2, NKD2, PARS2, HOXD10, PPP1R1B, PLXNB2, STX6, PRDM4, B3GNT5, IRAK1, CLDN1, HERC3, WFS1, LAMP1, MRPL21, IRAK2, CNOT8, LAMA5, JUN, CXXC4, RHOBTB2, DDX5, LAPTM4B, TRPC1, BDNF, CLTA, GAD1, SEMA3G, PAK4, MRPL4, AP2A1, B4GALT2, SSH3, BIRC3, PTPN11, FGF5, LDHC, SLC3A2, IL20, RPL5, SEC62, IRF7, CYP27A1, MYL9, ESR1, EEF1A1, RAB3B, STX10, EGLN1, ACHE, ST6GALNAC1, PTGER4, EPHB4, PRKACA, MAP3K4, CPEB1, RPS6KA3, SCP2, UPF3A, MAP2K6, NRP1, PLEKHO2, SPTLC3, HLA-G, TWIST1, VAMP8, RPL13, ARHGEF1, FUT1, STX2, PTPN1, ACAT1, CD274, INHBB, SCD, DVL2, TRPV4, HLA-E, COL6A1, HSPA9, COL5A1, RPL14, PATJ, CTBP2, POLR3K, WWP1, INPP5D, NLK, CASK, STX3, SEMA4G, WARS2, ORAI1, TRIP6, SLC2A1, GNAS, LAMC2, ROBO1, S1PR3, TUSC3, CCL26, DARS2, MAP3K5, ATP6V0A1, IRF3, ATP6V0E1, NPC1, AARS1, ITGB1, GAPDH, GALNT10, POFUT2, PRKG2, COMT, B3GNT3, UBE2N, NFATC2, SGPP2, GNG10, NCOR1, BCL3, HLA-DMA, TUBA4A, PFKL, NUP43, SNAP29, C3, EXOSC1, ABLIM1, CCNB3, CST3, GALNT14, RPSA2, STIM2, JAG1, MYH9, KAT2B, EIF3F, TKFC, IQSEC1, KCNK5, SEMA6A, EIF2AK2, TNFRSF1B, DPM1, MDM2, ADCY9, RPS15A, ID4, LDHB, COL2A1, PRPF38B, TNFRSF25, STT3A, SARS2, VPS36, EPHA4, PPIL2, UBE2A, TNFSF14, CD46, ICAM2, EIF4G3, PKM, STX11, PAN2, PPP1CC, BUB1, MDH1, PDE2A, SELENOI, MGAT5, B3GALT1, PIAS3, EIF4G1, MRPL33, ST6GALNAC5, SDC2, AP3M1, GRK6, SKIC2, BAG2, TNFRSF11A, PDGFB, SGPL1, SNRNP200, PRPF4, WWP2, FZD10, ATP1A1, MED16, RARS1, RPL23, DCTN2, USP39, MRPS5, BAG1, FZD1, PIK3CA, INHBA, FOLR1, NCAM2, RNF5, RET, ARAP3, CBLC, UBE2Q2, SRSF1, XPOT, NUDT16, CPT1C, RPL19, PIP5K1A, PLXNB3, CCL27, UNC13B, CUL4A, WNT6, ADRB1, PLPP3, PDCD6IP, LSM4, VCAN, RRBP1, EHD2, TNFRSF21, DPAGT1, PAK3, PSEN2, MPDZ, RARS2, CADM3, PDGFRA, PABPC4, RPL32, ANAPC4, XPO1, SKIC8, FUT2, KDSR, CD59, CREB1, ALYREF, STAT6, ALG8, RPL15, CHRNB1, RPS6KA4, SMPD2, EXOSC9, SIN3A, SMNDC1, YKT6, MAP3K20, RPS6KB2, ACAT2, CX3CL1, PCBP1, DERL1, WNT11, ABLIM3, ALG12, SSR4, SPCS2, RPP21, ID3, FARSB, TCIRG1, CTSF, P2RY1, PXN, S1PR5, PPP1CB, CCL22, TACC3, SMAD1, FZD7, HEXB, PLTP, AQP1, GRHPR, RBM22, GEMIN4, EPB41L2, DVL1, MAPK1, TUBB3, POLR3G, IL17RA, PROC, ATP6V1C1, RPL37, HLA-DRA, ANGPTL4, RPL27, DVL3, RPL38, TOLLIP, UBA7, C1S, PIGX, HDAC3, SH3GLB1, ACTG2, TSC2, IARS2, FLNA, PDHA1, MYH14, RPS6KA2, EPB41L1, PFN4, PRKCD, VAPA, SLC24A1, OLR1, CD276, IRF1, AP3M2, NEGR1, RPP25L, SH3GL3, PPP2R5B, PPP2R2C, JAM2, NUP160, TCF7, LMAN2, TP53, RPL8, NEDD4L, VPS25, ZMAT2, SLC12A2, EXOSC4, LSM1, KIF5C, ACVR1B, FPR2, UBE2M, BMAL1, CSF1, FZD5, IL13RA2, MRPL1, PPARD, RPL3L, MRPL2, ASAP2, CDH1, SEMA4D, PDGFC, RPS6KB1, TMSB4X, ACVR2B, POLR2D, SPRY2, OPRL1, NCOA2, WNT2B, IL1R1, F8, AP1G1, HMOX1, MPZL1, PDIA3, SH3KBP1, SNRPA, UBQLNL, THOC5, NUP155, MUC7, ST6GALNAC6, POP7, DOLK, CNOT6L, SAR1A, NLRP3, GNG12, VCP, ALDH7A1, EHD4, RPS9, GCNT1, TBC1D4, NOTCH3, VDR, PIGT, NXT2, ELOB, LAMB3, JAM3, SMAD2, EPHB6, CLTB, ACER2, FUT4, DOCK1, MRPL32, ATP6V0A2, RPS14, GPLD1, ITGA6, MAPK14, INHBE, PTGS1, MRPS12, IRF5, HPSE, CCNB1, TNFRSF6B, KCNQ4, RSL24D1, AP2A2, SEMA7A, STX1B, UNC13A, DNAJC5, CALR, IL6R, TFAP4, NCF1, MRPS11, SLC16A2, LIMK2, CXCL14, A4GALT, GSN, TP73, TLR3, ITGA4, ACP5, GIT1, NECTIN3, SERPINE1, FOXO1, NEO1, CXCL10, CRK, BTG3, GALNT7, UBQLN2, MMP2, MAGI1, UFD1, HSP90AB1, SCNN1B, MAP2K2, EDAR, RAD23A, PARD6A, MGAT3, TCF7L2, GATB, NCOA1, TNFRSF10B, FBXW7, CDH15, PIGK, PPP1R15A, RFNG, EIF3CL, GNPTAB, SDC3, AKR1B1, CAMK2G, CLTC, RASGRP2, ACVR1C, TRIP12, TRA2B, DDX23, GABRQ, NCKAP1, IL2RB, IMMP2L, RPS27L, NUP93, GEMIN7, SGSH, SERPING1, NTN1, SEC11C, FADS2, UGGT1, GXYLT2, GNB4, MAP2K4, MAN1A2, CA13, PLAU, STAT3, RPS8, CHRM3, UBE2D3, POLR2B, CALD1, GABRG2, DDOST, VPS4B, GXYLT1, CCL28, IL21R, INSR, TCERG1, PSMA7, CDC16, RPS2, LAMP3, XIAP, NCK2, CREB5, PPP2CB, LDHD, KEAP1, COL27A1, SELPLG, TIMP3, COL1A2, ABAT, MAGI2, RXRA, PSMD13, TNFSF15, TPR, LRP6, RPS15, RAB7A, MID1, TBXAS1, PPP3CB, ABLIM2, CAPN1, CASP8, SSR1, HTR1D, SELL, PDE6G, ICAM3, PIK3CB, KARS1, KLHL13, PLCB4, IL20RB, SOCS7, VARS2, ITGA3, CXCL8, PARD6B, IL1B, SHC3, HEXA, PHKG2, SART1, CTNS, GBA1, FYN, GABRG1, NUP37, CHMP3, PVR, DCN, AP2S1, CISH, HLA-DPA1, CHMP4B, SCN1A, DOLPP1, CTSW, SH2D2A, KCNN4, ACAP2, SF3B1, SPHK1, APOC3, PIAS4, NAA38, POM121, MRPL35, EIF3B, SYMPK, SHANK3, GLS, GNAO1, MED24, UBA2, BCL10, CTNNBL1, ISG15, GABRA2, PTEN, MAGI3, DET1, OGT, EDC3, VDAC1, FH, IL1A, SCNN1A, B3GALNT1, CUL7, RRAS, LARS1, CPS1, FXR2, SLC36A1, IL18R1, CARD11, SEMA5B, PLA2G4C, RPS21, ITGB4, CAPN2, MRPL22, ARHGDIB, SLC18A2, GRIK2, OTUD5, FOSL1, DDX39B, IGF2R, HDAC1, TPP1, ERLEC1, ARPC5, ITGB7, RPS25, PTPN6, THOC1, FGFR3, RPL22L1, MRPL3, PABPC1, INPPL1, BMP8B, KDR, AGAP2, POLR3C, CASP1, CD68, GRIN2A, EEA1, FAU, UGCG, UBA6, IL12RB2, SGMS2, NAGPA, GNAL, PLCB2, FLNB, FST, PAN3, LAMP2, HLA-A, AMOTL1, LPCAT2, RHOA, GUCY1B1, SNRPD3, SEMA4A, HK1, PHKB, ETS1, TJP2, RPL11, NGEF, SEC24C, GNPTG, FZR1, RAPGEF4, MYH3, RPL18A, FGF11, PLXNC1, ERC1, PDGFRB, PSMC4, PDIA6, POLR2F, PSMD3, RASGRP1, MRPL18, PIGZ, IL6, GLUL, BAMBI, UBA52, CASP3, RPL7, DIS3L, IL18, NARS2, SRSF4, IL12A, PIGB, CUL1, PIGM, E2F4, MRPS18A, GNA15, NTSR1, ETV6, DYNC2H1, STXBP1, RAB31, AXIN2, PRPF3, STAT4, RNF125, RHEB, TUBB6, FGD3, KCNQ5, SUMO3, ST6GAL1, SMURF1, POLR2G, UBE2D2, CXCR2, QRSL1, ARRB1, CXCL3, EXOSC10, WASF3, RAB5B, BAIAP2, TNFRSF10D, IL7R, ADCY3, RPS10, TLR5, MYL7, SSH1, DLG1, CYBB, ARSG, ST3GAL4, HLA-B, SRP19, P4HB, DRD2, HLA-DOB, HTR7, SEC24B, PRKG1, VPS28, CNOT3, YARS2, SLIT2, UBQLN1, GALNS, CSF2, PLA2G4E, COL4A4, UBE2R2, MLKL, SCNN1G, ARRB2, OR52N2, MPHOSPH6, WNT16, PSMD6, BTG1, ROBO3, IL17RB, NGF, SRGAP3, CHRNB4, ATG5, UBE2G1, PPARG, GABRA3, FZD9, CHRM4, F2RL1, ARHGEF6, ITPR1, ADRA2C, SENP2, SEC61B, LAPTM5, ACADM, PPP1CA, PSAPL1, CST4, CA9, NUP153, CUL2, RCAN2, GAB2, EXOSC5, PLCB3, RBM17, ENTPD4, KITLG, EPHB2, TNFRSF9, DNAJB1, EIF4E2, UBE4B, STAM, CACNA1B, DCTN4, TRAF1, SKIC3, EIF4A3, RPL28, SPN, ST6GALNAC4, PRICKLE1, MAVS, SORT1, ALDH9A1, TBKBP1, ATP6V1E1, ITGB6, SNAI2, COL21A1, ALG11, OCLN, UPF1, POLR1C, SHANK2, SMPD4, CCDC12, GUSB, FGF19, CHMP4C, HNRNPM, PREB, ROCK1, IL15RA, PSTK, DNM2, ITGAV, PLD3, PIP4K2A, RAC1, RPL30, HGSNAT, ALG2, PTGER3, NUP54, KIF5B, PARP1, LAMA3, TNFSF13B, B4GALNT1, STUB1, COL1A1, P2RY6, PSMB8, EHHADH, RPL27A, RBMX, MAP3K8, PSMB10, FZD2, SRF, RPS5, SF3B4, UBE2W, WNT7B, COL4A6, ACOX2, CFB, ALOX5, TJP3, RAB11FIP1, JAK1, NCBP1, TJP1, CTSZ, EHD3, CEPT1, MYO10, ACTB, CACNA1C, TACR1, MYH15, CPT2, SRP14, HSPA1L, FMR1, EXOSC8, GABARAP, EDN1, SOCS2, PDE3A, RPL10A, CXCL1, RDX, GRK5, DNAJA1, SOCS1, PGAM5, TUBB, CFH, MAP2K1, VEGFC, C1GALT1C1, HRAS, NUP98, GGA3, ANK1, SFRP1, SH2B1, PTPRB, BRK1, TIAM1, COL3A1, MMP7, TGFBR2, ATP6AP1, ACOX3, SMAD7, ME1, PTPRF, DDX42, UBE2K, NTNG2, MAN1B1, ID1, DNM1, DAB2, NTN4, CBLB, P2RX7, PFKFB2, GRM3, PTPRJ, F2R, PPP2R3A, CAMK2D, PIGL, PPP1R12A, PARD6G, WNT3, CCL5, CERS5, SMPD1, FARSA, LEF1, UBR5, NUP88, SPRED3, LPAR6, LDLR, CDKN1A, ATM, DIAPH2, RAE1, RAB11B, EPHB3, CXCL2, LLGL1, PIN1, SEH1L, BRCA1, DNM3, RASSF5, LAMC1, RPL36, GNAQ, MAN2A1, NCF2, CYLD, PATL1, SLC25A4, NPBWR1, GRIN3B, U2AF2, AKT2, CALB1, RNF185, RPS13, MGRN1, UBE2I, PSMD7, MAG, DNASE2, IKBKE, CDC23, PDGFA, UBQLN4, STT3B, PLA2G12A, GNAI3, RAN, ARSA, CLNS1A, SMPD3, IRAK4, EPN2, PTK2B, DDB1, PTCH1, GNAI2, POLR2E, TNFRSF19, PRPF31, CDH4, ME2, NARS1, ATF2, ACSL5, RPL37A, SRGAP2, CDC5L, MRPL11, RABEP1, CARS1, PIGF, MAPK11, TFPI, ITPKC, UBE2D4, RELA, HDAC2, CNGA1, CREB3L1, RAB3A, LEPR, SH2B3, PKMYT1, MCOLN1, SLC38A1, CD36, ARHGEF12, TNF, YARS1, MAGED1, POLR2L, ASIC1, PDK1, SRSF7, AP4B1, IKBKG, ZYX, NR3C1, SLC8A1, ATF4, RPP14, CD47, THBD, PDE3B, SEC31B, WNT3A, HSPB1, MRPS10, RPS4Y1, CADM1, EGLN2, HAGHL, ATP2B4, DIAPH3, GEMIN8, TAB2, NFE2L2, LCK, MAPKAPK3, TOB1, ABCA2, MRPS18C, TRADD, CD22, PFN1, MFNG, XBP1, TNFRSF18, SMURF2, GUCY1A1, CDC42, MRPL34, MRAS, MED12, TNFRSF10A, CDH3, SP1, GCNT3, SKP1, EFNB1, CA3, RAPGEF3, EIF3H, GALNT3, POMP, RHOBTB1, DNM1L, EIF4B, RAC3, CDC34, ACAP1, CTNNBIP1, MAD2L2, UBE2O, IL15, TUBB2B, PLCE1, CLDN23, CA2, PSMC5, STX4, HYOU1, ITGA7, TNFRSF12A, GRK2, SMAD5, RPS23, ADORA2A, UBE2L3, FBXW11, EPB41L3, PLA2G4B, KCNMA1, GADD45B, GRIN2D, F12, PSMD8, TF, GCNT2, TNFSF9, EXOSC7, DHX15, HARS2, NAGA, MAN1A1, CPLX1, MYL2, CCL2, DIS3, SLC27A4, PIP5K1C, IFNAR1, CNOT9, LHB, MAPK7, LMO7, HARS1, NLGN2, VASP, KCNMB4, ITGA2, SRP72, PPP2R5D, PIAS2, PTAFR, EIF2B5, PRPF8, HTR2C, CFD, CLCF1, CARD9, KCNB1, RPL6, PTGS2, FOXO3, NUP62, NOS1, PARN, EFNA1, RIGI, RAC2, AP3D1, KIDINS220, PPP2R5A, RAB5A, PLA2G2A, GGA1, SAR1B, ACACA, PIP4K2B, AGPS, PTPRM, ACER3, AKR1B10, POLR2A, GRK3, BEX3, GALNT1, MASP1, CD63, SLC17A5, GTF2IRD1, CRB3, DKK1, DDB2, PLXNA3, CDC25C, SEMA3D, RPL13A, MRPL20, SRP68, NECTIN4, HGS, ERO1B, UBE3C, GNG11, SF3B6, ARHGEF4, CYP2J2, NPLOC4, MAP2K5, CNOT2, IL7, UNC5B, GEMIN5, MED4, HSPH1, NLGN4Y, GABRP, P2RY2, NSF, STX8, AP2B1, SEMA6C, CDC27, PFN2, MARCKS, BIRC2, PLCD3, WNT4, CLDN3, ALG1, PDGFD, ATP6V1B1, PROS1, AP1M1, ACSL1, CHMP2A, CCR10, GNA13, ITGA1, PLPP1, MARS2, EIF4EBP1, COL11A1, MYLK4, STAT2, VEGFA, ACTN4, ALG14, GANAB, EIF2AK3, PARVB, THBS1, IL1R2, IFNGR2, DDX3X, POLR1E, RPL3, NR1H3, CCNA1, EIF1AX, CD8A, CERK, HSP90B1, CDK4, NCAM1, SERPINF2, BUD31, ST3GAL2, GALNT2, SNRPD1, CPT1A, ADRA1B, PHKA2, RPP38, F11R, P2RX4, ILK, PSAP, NRXN2, CCND3, RPL35, THOC6, XRN1, KAT2A, SNRPB, ANAPC11, TGFB1, PFKP, MAD1L1, CARD8, POLR3E, ARHGEF11, EGFR, PITX2, B4GALT3, CHMP5, EPB41, FGFR4, HERC4, GEMIN6, MKNK2, POGLUT1, PLCB1, ARAF, RHOD, RPS12, ETV7, PRKCE, RPS20, PSD4, NPY1R, CSNK1D, EIF4A2, CLCA2, VPS37C, STAT1, YWHAE, CASP7, MRPL27, PIGQ, DLAT, DUSP1, NECTIN2, S1PR1, UBE2G2, EZR, RPL17, TUBA3C, CALCRL, OR2S2, PRPF38A, CTSH, PRKCA, ARPC1B, VAV2, P2RX6, VTA1, MGAT4B, PLPP2, PAFAH1B3, EIF2B4, PAFAH1B1, ABL1, ANGPT1, SEMA4F, EPN3, ALOX12, COL6A3, AP1B1, HAP1, VANGL2, PPP3R1, ATP1B3, GLB1, VAMP3, TBXA2R, CALML3, NOD1, AQP3, SNAI1, TSPO, CSNK1A1, EDNRB, PRKCSH, MEFV, FGD1, SLC4A2, CFI, DIAPH1, CARS2, PIWIL2, LTB, CDC20, SIGLEC1, SEMA3A, ATP6V0E2, NRCAM, CSF3, GCNT4, MRPL10, MOGS, BCAP31, NEU3, PSMB9, LPAR3, ADRA1D, VTCN1, SNRPE, IRAK3, NFKBIE, BMPR2, BAD, ZNF274, LAMB2, CERS6, XAB2, CBL, PPIF, CD44, MEF2A, CYP4X1, LSM3, CASP9, PIK3R3, CACNA1S, HK2, JAK3, UBE2E3, VDAC2, CPT1B, RPS26, PLCD1, TYK2, PREX1, AKT3, COL4A1, VEGFB, CD14, E2F5, ARAP2, NPR2, C1GALT1, TNFRSF14, XPO5, MYH10, SH3GL1, CXCL9, NGFR, RPS18, EIF4E, TICAM1, LPCAT1, SPRY4, PLD2, MRPS15, CD40, NUP85, HYAL1, WNT7A, SLC1A3, CTNNA1, CTSB, FES, XRN2, RPLP0, CASP10, RBM8A, CCNA2, TLR2, STAM2, EFTUD2, LUM, RAMP1, CDC40, ENPP2, PARVA, RPL4, CTSA, SDC4, EOGT, ROCK2, EHD1, MAD2L1, RAMP2, L1CAM, FZD6, SPCS1, PC, PLCG2, TLN2, CHERP, DPYSL2, PGAP1, ACACB, HNRNPK, ETS2, PSMD2, EIF3E, LIFR, DHX16, PIM1, VANGL1, MED14, FGR, LDLRAP1, RPL34, SCD5, NLRX1, EPHA6, SRSF6, ADORA1, SCARB2, CA8, EIF4G2, STAT5B, CD38, SNAP23, AP1M2, EIF2B1, GPC1, CAMK4
Column: 41598_2017_19010_MOESM13_ESM.xlsx-GENES-INVASION_AND_METASTASIS; 41598_2017_19010_MOESM12_ESM.xlsx-GENES-INVASION_AND_METASTASIS
Caption: was applied to all 3717 DEGs found in our analyses of q-values (Supplementary Table **6D**)  Supplementary table 6D

Paper: PMC5792437 (part 10 of 66)
